Source: Rummagene, which extracts columns of genes from supplementary tables. Genes are given as human symbols even where the study used another organism, and not in the table's order.

Genes (146): ACYP2, ADCY2, AGBL1, AGR3, AKAP6, ANO4, ANO7, ANXA10, ANXA9, ARHGAP15, ASAP1, ASB1, ATP1A4, BPIFC, BSN, BTG4, CACNA1A, CACNA2D2, CAMKMT, CAPS2, CCDC12, CCDC40, CDH13, CHRNA2, CHST11, CLSTN2, CMIP, CNTN1, CNTN4, CNTN5, CNTNAP2, COG6, COL23A1, COL27A1, CSGALNACT2, CSMD1, DENND5A, DHX57, DIO3, DLC1, DLG2, DLGAP1, DSCC1, ELMO1, EPHX2, ERLEC1, ESRRB, EXOC4, FAM124B, FARP2, FGF14, FHOD3, FOXK2, FREM1, GABRG1, GALM, GALNT10, GAS6, GLIS3, GLP2R, GORASP2, GPC4, GRM7, JADE2, KCNH2, KCNV2, KDM4D, KIAA1217, KLHL3, LAYN, LEKR1, LINGO2, LONRF3, LPO, LPP, MATN2, MDN1, ME3, MLIP, MMP7, MRPL19, MTCL1, MTUS2, NIPAL1, NKAIN3, OSMR, PAG1, PDE4D, PICALM, POLA1, POLR3B, PPM1E, PREX1, PRICKLE2, PRKCH, PRM3, PUM1, RAB3C, RARRES1, RASGEF1A, RBFOX1, RBFOX3, RFFL, RGS6, RHOA, RPS15A, RPS6KA2, SEL1L2, SENP7, SEZ6L, SH3RF3, SLC12A8, SLC22A4, SLC25A21, SLC35F1, SLC9A2, SMG1, SNTG1, SNX24, SORL1, SPAG16, SRGAP3, STYX, SYK, TAF2, TAFA1, TANK, TBC1D7, THSD4, TIMP2, TLK1, TMEFF2, TOGARAM1, TRAK1, TRAM2, TRDN, TRPC4, TSHZ2, TTC39C, UNC13C, VWA8, ZBTB16, ZNF423, ZNF638, ZNF681, ZNF816
Column: NIHMS372817-supplement-3.xlsx-Table_S2-SCAN_Annotation
Caption: controls were derived primarily from cohorts of previously genotyped, unselected population controls (Supplementary Methods, **Table S1**)

Genes (207): ABHD5, ADGRL2, ALCAM, ALX4, AMY1C, ANO7, ANXA6, ARF6, ARHGAP5, ARL6IP1, ASB3, ATP1A2, B3GALT5, BET1, CA10, CCDC171, CCNE1, CD300E, CD6, CDC50B, CDH2, CEP97, CER1, CERS2, CHRD, CHRM2, CHRNA2, CKAP4, CLVS2, CNGA1, COG6, CPS1, CSGALNACT2, CSMD3, CTXN3, CWC15, DHFR, DKK1, DLX3, DOK6, DYSF, EBF2, EDAR, EFHC1, ELAVL1, ELMO2, ENPP2, EPHX2, ETV3, EVA1A, FAM107A, FAM110B, FAM181A, FAM221A, FSCB, FST, FTHL17, FXYD5, GABRG3, GAD1, GALNT13, GALNT18, GAPT, GAS2L3, GATB, GBE1, GEMIN6, GFM1, GNPNAT1, GORASP2, GPATCH2L, GPR171, GPR87, GPX1, GRIP1, GYPA, HDLBP, HEG1, HGFAC, HOATZ, HS3ST4, HSPA12A, HTR3A, IFNGR1, IFT54, IGL, ITGAM, ITGB6, ITGB8, KCNIP4, KCNJ8, KCNV2, KIF12, KLF4, KLHL28, KYNU, LAMA3, LHFPL6, LIG3, LINGO2, LRRC1, LYRM2, MACIR, MAGEB17, MAGEF1, MAP3K7, MAP9, MDFIC, MDGA2, MFAP3, MKS1, MPHOSPH6, MYOM2, MYT1L, NARF, NDUFAF5, NECAP1, NKX2-8, NMNAT3, NOX3, NTN4, NUDT12, OLFM3, OPN4, OPRD1, PACRGL, PAIP2B, PAPSS1, PAX9, PCED1B, PCMTD1, PDGFRL, PDLIM4, PELI1, PHF14, PLD5, PLXNA2, POSTN, POU3F1, PPP1R7, PRDM6, PREPL, PRPS1L1, PSMC6, PSMD6, PTGES, PTK2B, QPCT, RAB12, RAD18, RAD51C, RBFOX1, RBMS1, RCN1, RDX, RET, RGCC, RIMBP2, RTCB, RTKN2, SASH3, SCN1A, SEMA3C, SERPINE2, SGO1, SH3BGRL2, SH3BP2, SH3BP4, SIPA1L1, SLC35H1, SLC47A1, SLC9A4, SLCO6A1, SNTG2, SNX2, SOS1, SPDL1, SPOCK1, SPOCK3, STK31, STMN2, STPG2, STRIP2, SUCLG2, SUDS3, SYK, TAF2, TAS1R1, TBC1D16, TBC1D7, TBX3, TCP11L2, TFDP3, THSD7A, TMCO5A, TNP2, TRIM35, TRMT9B, TSHZ3, TSPYL6, VLDLR, WDR72, XKR5, YTHDC2, YWHAZ, ZNF675, ZNF704
Column: NIHMS372817-supplement-3.xlsx-Table_S2-Unnamed_20
Caption: controls were derived primarily from cohorts of previously genotyped, unselected population controls (Supplementary Methods, **Table S1**)

Genes (213): ADAMTS9, ADCY8, ADGRA3, ADNP, AGAP1, ALDH3A2, APEH, ARFGEF2, ARL6IP1, ASB2, BLID, BNC2, C16orf82, C3orf18, C8orf48, CABYR, CASQ1, CBLB, CCDC69, CCK, CCL25, CCNL1, CD226, CD5, CDC42EP3, CDKL4, CEP120, CFAP90, CHRNA2, CIMIP6, CLEC4A, CLK4, CMAS, COL11A1, COL18A1, COL1A2, COP1, CUL3, CYLC2, CYP26B1, DDX60, DEFB1, DENND5A, DEPTOR, DGKH, DOK7, DPF3, DSCC1, DYSF, EBF1, ECHDC3, ELMO2, ELOVL4, ENPP7, EPHX2, ERBB4, EXOC5, FAM187B, FAM3D, FARP2, FBXO7, FBXW7, FCRL5, FDX1, FERMT2, FGL1, FTCD, FXYD4, GAA, GABRA2, GABRG1, GALNT18, GAP43, GCFC2, GFRA2, GGH, GGTA1, GLIPR1L1, GNPNAT1, GPC3, GPR75, GRIN2B, GRM3, GSC, GUCY1A1, HDLBP, HEY1, HNRNPA0, HSBP1, HTR1A, HTR1B, IL5RA, ITGA3, ITGAX, JDP2, KCNH2, KCNJ3, KCNN2, L3MBTL4, LACRT, LMCD1, LMX1A, LRGUK, LUZP2, MACROD2, MBL2, MEIS2, METTL8, MFSD1, MINDY1, MMP7, MPO, MRGPRG, MTCL1, NBEAL2, NCAM2, NDUFS4, NEBL, NKAIN2, NNMT, NOS3, NOVA1, NPY, NR2E3, NUDT12, NXPE3, OCA2, OLIG3, ORM1, P2RY13, PAM, PAPPA, PDE4D, PDZRN4, PMP22, POU3F3, PPP1R3A, PRM2, PRPF39, PRSS23, PTN, PUM3, RAB37, RAD23B, RAD51D, RAMACL, RASGEF1A, RCVRN, RICTOR, RLN1, RNF125, RNF141, RPL30, RPL38, RSL24D1, RSPH14, S100A11, SAP30L, SAR1B, SCN9A, SGMS2, SIK2, SLC41A2, SLC67A2, SLC75A1, SLITRK6, SNRPF, SRRM4, SRSF7, ST18, STMN4, STX2, TAF2, TAF4B, TANK, TCP11L2, TENM2, TFEC, THSD7A, TINAG, TLE1, TLK1, TMEM106B, TMEM200B, TMEM225, TMEM242, TMEM255B, TOR1B, TPGS2, TRIM37, TRIM42, TSPAN5, TTLL7, TWIST2, TXK, UBXN2B, UMODL1, UNC13C, USP47, VPS8, WDR72, WSCD1, WT1, YJU2B, ZBTB40, ZBTB48, ZDHHC9, ZNF148, ZNF334, ZNF507, ZNF572, ZNF638, ZNF706
Column: NIHMS372817-supplement-3.xlsx-Table_S2-Unnamed_21
Caption: controls were derived primarily from cohorts of previously genotyped, unselected population controls (Supplementary Methods, **Table S1**)

Genes (163): ACVR1, ADARB2, ADCY2, ADGRF3, ADRA1A, AFAP1L1, AFF3, AGR3, AKAP13, ANO7, ANXA6, ANXA9, ASAP1, ASB1, ATP2C2, ATP9A, ATRNL1, BCAS1, BSN, BTG4, C12orf42, CACNA2D2, CAPS2, CCDC12, CCDC146, CCDC40, CDH13, CFAP58, CHRNA2, CHST11, CMIP, CNTN1, CNTN4, COG6, COL27A1, CRTC3, CSGALNACT2, CSMD1, CTDSPL, CTPS2, CUBN, DGKB, DLC1, DLG2, DLGAP1, DNAI2, DNAJC5, DSCC1, ELMO1, EPHX2, ERLEC1, ESRRG, FARP2, FBN2, FGF14, FHAD1, FHIT, FHOD3, FOXK2, GABRG3, GALK2, GALM, GALNT10, GDPD4, GLG1, GLIS3, GOLPH3L, HCN1, JADE2, KCNH2, KCNV2, KIAA1217, KLHL3, KRT4, LAYN, LEKR1, LHFPL3, LONRF3, LPO, LRP1B, LRRK2, MACROD2, MAGI2, MAST4, MATN2, MDN1, ME3, MEF2C, MORN5, MPO, MUC16, NALF1, NKAIN3, NRG1, NTN1, OSBPL10, OSMR, PAG1, PAIP2B, PCDH9, PCLO, PDE4D, PDGFRL, PICALM, POLA1, POLR3B, PPM1E, PRDM16, PRKCE, PRKCH, PSD3, RARRES1, RASGEF1A, RBFOX1, RBM45, RCSD1, RELN, RGS6, ROR2, RPS6KA2, SEL1L2, SEMA6A, SENP7, SGMS1, SH3GL2, SH3TC2, SLC13A3, SLC1A1, SLC25A21, SLC38A1, SLC4A5, SLC6A11, SMAD7, SNX24, SP100, SPAG16, SRGAP3, STYX, SUCLG2, SYK, SYNPR, TAF2, TAFA4, TANK, TAP1, TCF7L1, TENM2, TESC, TIMP2, TMTC1, TSHZ2, TSPAN9, TTC39C, UNC13C, VILL, VTI1A, VWA8, WDSUB1, ZAP70, ZDHHC14, ZNF423, ZNF638, ZNF816
Column: NIHMS372817-supplement-4.xlsx-Table_S3-SCAN_Annotation
Caption: direction of effect in the CVCR/ANT analysis (223/412, p=0.052, one-sided binomial sign test; Tables S2,**S3**)

Genes (225): ABCA1, ABHD5, ABLIM3, ACADS, ACVR1C, ADGRL2, ADRB2, AKT3, ALCAM, ALX4, AMY1C, ANO7, ANXA6, ARAP3, ARF6, ASB3, ASIC2, ASPH, ATP2B2, B3GALT5, B3GAT1, BCL6, C22orf31, CA10, CCDC171, CCNE1, CD300E, CD6, CDC50B, CEBPB, CEP97, CERS2, CFAP61, CFHR5, CHRM2, CHRNA2, CIMIP1, CKAP4, CLEC2D, CNTLN, COG6, CP, CPS1, CREG1, CSGALNACT2, CTDSPL, CTIF, DAB1, DCN, DPYSL2, DSCAM, DYRK2, DYSF, EBF2, ELFN2, ELL2, ENPP2, ENSA, EPHA1, EPHX2, FAM107A, FAM181A, FBXO38, FBXW8, FGL2, FHDC1, FHIT, FTHL17, GABRG3, GALNT18, GBE1, GFM1, GLIS3, GNPNAT1, GYPA, HADHB, HDLBP, HOATZ, HS3ST4, HSPA12A, IFNG, IFNGR1, IFT54, IGL, IQGAP1, ITGA9, ITGAM, ITGB8, ITGBL1, ITPRIP, KBTBD8, KCNJ8, KCNMB2, KIF12, KLF4, KRT3, LAMA3, LCLAT1, LEKR1, LHFPL6, LMO4, LPO, LRP2, LY6K, LYRM2, MACIR, MAFB, MAGEF1, MAP3K7, MBD3L1, MDGA2, MFAP3, MKS1, MPHOSPH6, MRPS30, MTHFD2, MUC13, MUC16, MYO7A, MYOM2, NALF2, NARF, NAT2, NDUFA8, NDUFAF5, NFATC2, NMUR2, NOX3, NTN4, NUBPL, NUDT12, OCSTAMP, OPRD1, ORC5, OVCH1, P2RX1, PAIP2B, PAX9, PCDH10, PCED1B, PCMTD1, PDE11A, PDGFRL, PELI1, PEPD, PLD5, PPP1R7, PRDM6, PRELID2, PRKCE, PROK2, PRPS1L1, PSMB5, PSMB8, PSMC6, PTGES, PTK2B, RAB12, RAD18, RAD51C, RBFOX1, RBMS1, RCN1, RDX, RET, REV1, RFPL1, RGCC, RPRM, RSPO4, RSU1, RTKN2, SCN1A, SEL1L2, SEPTIN4, SETDB1, SGO1, SH3BGRL2, SH3BP2, SH3BP4, SIM1, SIPA1L1, SLAMF9, SLC12A2, SLC26A5, SLC2A13, SLC47A1, SLC6A13, SLC7A2, SLCO6A1, SNX2, SORCS1, SPAG16, SPOCK1, SRBD1, SSTR1, STK31, STPG2, STRIP2, STT3B, SYK, TAF2, TAFA1, TANC1, TAS1R1, TBC1D16, TCP11L2, THSD7A, TMEM51, TNIP1, TPD52L2, TRHDE, TRIM35, TRMT9B, TRUB1, TTYH2, USH2A, VEGFA, VLDLR, WFDC1, XKR5, ZBTB20, ZDHHC6, ZEB2, ZNF704
Column: NIHMS372817-supplement-4.xlsx-Table_S3-Unnamed_15
Caption: direction of effect in the CVCR/ANT analysis (223/412, p=0.052, one-sided binomial sign test; Tables S2,**S3**)

Genes (229): ADAMTS17, ADAMTSL1, ADCY8, ADGRG3, ADNP, ADRA1A, ADRB2, ALDH3A2, ANKRD60, ANXA9, APEH, ARHGEF16, ASB2, ASCC3, ATP2A3, BACE2, BATF3, BAZ2B, BBS5, BNC2, BTG1, C16orf82, C3orf18, C8orf48, C9orf152, CABYR, CAPN13, CBLB, CCDC69, CCDC77, CCL2, CD180, CD5, CEP120, CFAP90, CHRNA2, CHST8, CLEC14A, CMAS, COL18A1, COP1, COPS2, CYLC2, CYP24A1, CYP26B1, DEFB1, DEPTOR, DGKH, DMRTA1, DPF3, DYSF, ECHDC3, EFHD2, ELOVL4, EMB, EOGT, EPAS1, EPHX2, ERBB4, F13B, FAM227B, FAM3D, FARP2, FBXO28, FDX1, FERMT2, FGL1, FXYD4, GAA, GALNT18, GAP43, GFRA1, GGH, GLIPR1L1, GNPNAT1, GOLPH3L, GPATCH2, GPR75, GRAMD1B, GRIA1, GRPEL2, GRXCR2, GSAP, GSC, HDLBP, HEG1, HNRNPA0, HSBP1, HTR1B, IL26, IL5RA, INSM1, IPO8, ITGAX, KCNH2, KIAA2013, KIF19, KLHL1, KLHL25, KREMEN1, KRT79, L3MBTL4, LACRT, LHX6, LIG4, LMX1A, LNPK, LUZP2, MACROD2, MAF, MEAK7, MFNG, MFSD1, MGST3, MINDY1, MPO, MRPL46, MTCL1, MTUS1, MUC19, NBEAL2, NEBL, NOS3, NPY, NRG1, NTF3, NUDT12, NXPE3, OCA2, OLIG3, OLR1, OMA1, OPCML, OR52M1, ORC5, ORM1, OSBPL6, OSTN, PABPC4L, PAM, PAPPA, PCDH1, PCDH20, PCSK1, PDZRN4, PKN2, PLCD1, PRSS23, PSMB11, PSMB9, PSMF1, PTN, PTPRG, PUM3, RAB37, RAD51C, RAMACL, RASGEF1A, RCSD1, RICTOR, RPL30, RPL38, RSL24D1, RSPH14, S100G, SALL4, SAP30L, SAR1B, SCN9A, SELENOI, SEMA3E, SIK2, SLC24A5, SLC27A6, SLC41A2, SLC44A1, SLC6A1, SLC75A1, SLITRK6, SNRPF, SNTN, SNX9, SORCS3, SPATA6L, SRSF7, ST18, ST8SIA2, STK25, STMN4, STX8, SYNPR, TAF2, TAFA1, TAFA4, TANK, TAS2R1, TCP11L2, TESC, THEM6, TLE1, TM4SF18, TMEM106B, TMEM131, TMEM200B, TMEM242, TNFSF18, TOR1B, TP53RK, TPGS2, TRDMT1, TRIM2, TRIM37, TSPAN5, TSPOAP1, TTLL7, TWIST2, UCKL1, USP47, VILL, VPS8, WDR45B, WDR72, WSCD1, WT1, WWC1, ZBTB48, ZMAT3, ZNF638, ZNF860
Column: NIHMS372817-supplement-4.xlsx-Table_S3-Unnamed_16
Caption: direction of effect in the CVCR/ANT analysis (223/412, p=0.052, one-sided binomial sign test; Tables S2,**S3**)

Genes (20): AADAC, BTBD9, CNTNAP2, CTNNA3, DBH, DNAJC13, DRD1, DRD2, DRD3, DRD4, FSCB, HDC, IL1RN, MAOA, MOG, MRPL3, NLGN4X, NRXN1, SLC6A3, SLITRK1
Column: NIHMS372817-supplement-1.pdf-5-Gene_Name
Caption: from the Central Valley of Costa Rica (CVCR) (n=137) and Antioquia, Colombia (ANT) (n=97) (**Supplementary Methods**)

Genes (21): AADAC, BTBD9, CNTNAP2, CTNNA3, DBH, DNAJC13, DRD1, DRD2, DRD3, DRD4, FSCB, HDC, IL1RN, IMMP2L, MAOA, MOG, MRPL3, NLGN4X, NRXN1, SLC6A3, SLITRK1
Column: NIHMS372817-supplement-1.pdf-7-Gene_Name
Caption: from the Central Valley of Costa Rica (CVCR) (n=137) and Antioquia, Colombia (ANT) (n=97) (**Supplementary Methods**)

Genes (471): ABAT, ABCC2, ABCG2, ACTC1, ACTR3, ADAD1, ADAM10, ADAM12, ADAM8, ADAMTS12, ADAMTS17, ADGRD1, ADGRF3, ADGRL3, ADNP, AFAP1, AFAP1L1, AGBL1, AGBL4, AGO2, AGPAT4, AIG1, AIRE, AJAP1, AKAP6, AKR1C3, AKR1C8, ALDH7A1, ALG8, ALK, ALKBH8, AMIGO1, ANKRD44, ANKRD6, ANKS1B, AOAH, AP3D1, AP5Z1, ARHGAP15, ARHGAP24, ARHGAP25, ARHGEF28, ARHGEF7, ASB1, ASIC2, ASPH, ATP10B, ATP13A4, ATP8A2, ATXN1, ATXN10, ATXN7L2, BCL11A, BFAR, BICD1, BIN3, BLTP1, BMP6, BOK, BPI, BPIFC, BTG4, C7, CA6, CACNA1C, CACNA1E, CACNA1I, CACNA2D2, CACNA2D3, CACNA2D4, CADM1, CADPS2, CARD11, CARMIL1, CAV3, CCDC102B, CCDC12, CCDC170, CCDC27, CCDC88C, CD2AP, CD300LB, CDCP1, CDH13, CDK7, CECR2, CEP112, CFP, CHD6, CHRNA2, CHST11, CIAO3, CLCA1, CLCC1, CLMP, CLSTN2, CNN3, CNTN5, CNTN6, CNTNAP2, CNTNAP4, COG6, COL21A1, COL22A1, COL24A1, COL27A1, COLEC11, COMMD10, CORO2B, COTL1, COX7B2, CPQ, CR1, CREB3L2, CSGALNACT2, CSMD1, CTDSPL, CTDSPL2, CTIF, CTNNA2, CTNNA3, CUBN, CUL1, CYP24A1, DCLK1, DENND5A, DHX57, DIO3, DLC1, DLG2, DLGAP1, DNAH11, DNAH8, DNAJC24, DNER, DOCK1, DOCK10, DPM1, DPP10, DPP6, DRC11, DSCAML1, DYNC2H1, E2F7, ECRG4, EGFR, EHBP1, ELMO1, EMC8, EMG1, ENG, EPHA1, EPHA7, EPHX1, EPHX2, ERCC6L2, ETV6, EXOC4, EXOSC7, EXT1, EYS, EZH2, FAM110B, FAM163A, FAM184A, FAM3D, FASTKD1, FAXC, FBXL17, FER, FGF14, FHAD1, FHIT, FLI1, FOXK2, FRMD4B, FRMPD2, FSCB, GABBR2, GABRR2, GADL1, GAL3ST2, GALC, GALM, GNA11, GNA14, GNB1L, GNG12, GNG2, GOPC, GPM6B, GRAMD2B, GRIA1, GRID1, GRID2, GRIN2A, GRIN2B, GRIP1, GSDME, GSG1L, HDAC7, HEBP1, HERC6, HHAT, HHIP, HIP1, HOXA10, HS3ST1, HTRA3, IFIT1, IFRD1, IL1RAP, IL1RAPL2, IL20RA, IMPA2, ITPR2, JADE2, KALRN, KCND3, KCNH7, KCNJ6, KCNMA1, KCTD1, KLHL3, KRT15, KYNU, L3MBTL4, LAD1, LAMC3, LAPTM4B, LARGE1, LAYN, LDAH, LDLRAD3, LHFPL6, LIN7A, LINGO2, LIPA, LMX1B, LONRF3, LPCAT1, LPCAT3, LRP1B, LRRFIP1, LRRN2, LTBP1, MACROD2, MAGI2, MAML3, MAN2A1, MAP3K5, MASP2, MATN2, MB, MCTP1, MDN1, ME3, MEF2C, MFAP2, MICAL2, MINAR1, MMP7, MRAP2, MRPL19, MS4A15, MTA1, MTSS1, MTUS2, MUC16, MVP, MYO16, MYO5B, MYOM1, NALF1, NCOR2, NCR1, NEDD4L, NFASC, NFIA, NFKB1, NINJ2, NLGN1, NMNAT3, NOL4L, NOS1, NOTCH4, NPAS3, NPSR1, NR2C2, NR3C2, NR6A1, NRF1, NRXN1, NYAP2, OCA2, OLA1, OPCML, OR2L13, OR8J1, OR8K1, OR8K3, OR8U1, OR8U3, OSBPL6, OSMR, PAK5, PARP8, PCSK2, PDE10A, PDE1C, PDE3A, PGGT1B, PHEX, PIK3AP1, PIK3C2G, PKP4, PLCB4, PLD3, PLEK, PLXNC1, POLA1, POLR3B, PREX1, PRICKLE2, PRKCE, PRKCH, PRKDC, PRTFDC1, PSD3, PSMA5, PTK2, PTPN1, PTPRG, PTPRM, RAB2B, RAP1GAP, RAPGEF5, RASGEF1A, RASGRF2, RBFOX1, RBFOX3, RCVRN, RDH8, RELN, RET, RFFL, RFX2, RGL1, RGS6, RORA, RYR3, SACK1B, SAMD12, SASH1, SCARF2, SCGN, SCN8A, SCN9A, SCUBE1, SEMA3D, SEMA3E, SENP7, SETBP1, SEZ6L, SF3A1, SGPL1, SGPP2, SKA2, SLC12A8, SLC18A2, SLC22A16, SLC22A4, SLC24A3, SLC25A13, SLC25A26, SLC26A7, SLC2A1, SLC35F1, SLC35F3, SLC37A1, SLC38A1, SLC44A3, SLC4A5, SLC7A14, SLC9A2, SLC9A9, SLCO3A1, SLIT3, SMARCA2, SMCO4, SMOC2, SMYD3, SNTB1, SNTG1, SNX30, SORBS2, SORCS3, SORT1, SOX5, SPAG16, SPIDR, SPOCK1, SPTB, SPTBN5, SRGAP3, SRPK1, SSMEM1, ST3GAL4, ST6GALNAC1, ST6GALNAC5, STAC, STYX, SUSD1, SYN3, SYPL2, SYTL3, TAFA4, TARDBP, TBC1D9, TBL1XR1, TECR, TEK, TGM4, THSD7A, TIAM1, TIMP2, TM9SF3, TMEFF2, TMEM108, TMEM126A, TNFRSF21, TNFRSF8, TNKS, TNNI1, TPP2, TRPC4, TSHZ2, TTC27, TTC7B, TUBGCP2, TWSG1, UHRF2, UNC13C, UST, VAV2, VCAN, VGLL4, VIP, WWC2, WWOX, WWTR1, YEATS2, YPEL1, ZAP70, ZBTB16, ZDHHC14, ZDHHC3, ZFHX3, ZFHX4, ZFYVE28, ZHX2, ZNF214, ZNF285, ZNF317, ZNF385B, ZNF423, ZNF438, ZNF467, ZNF681, ZNF80, ZNF804B
Column: NIHMS372817-supplement-5.xlsx-Table_S4-SCAN_Annotation
Caption: QC-related bias. All flagged SNPs with p<1×10−3 in any analysis are annotated in Tables S2-**S4**

Genes (666): ABCA1, ABCG2, ABHD5, ABLIM3, ACTR3, ADAM7, ADAM8, ADCY5, ADGRB1, ADGRF1, ADGRG6, ADGRL2, ADIPOR2, ADNP, ADRB2, ADTRP, AEBP2, AGA, AGO2, AGPAT4, AGXT, AJAP1, AKAP6, AKR1C2, AKR1C3, ALCAM, ALG8, ALLC, ALPL, ALX4, ANKRD12, ANLN, AP1B1, APAF1, AR, ARHGAP10, ARHGAP21, ARHGAP29, ARHGEF28, ARK2C, ARL14EP, ARL4A, ARL4C, ARL5B, ASB1, ASXL1, ATL2, ATP11A, ATP13A5, ATP8A1, AXIN2, B3GALT5, B3GAT1, B4GALNT3, BACH2, BAZ1A, BCAS1, BCL9L, BEGAIN, BEND5, BET1, BIN3, BIRC6, BLID, BLOC1S4, BLTP1, BMPER, BMS1, BPIFB4, BPIFC, C16orf78, C19orf47, C1orf87, C1orf94, C5orf22, C6orf118, C9orf85, CA2, CA6, CALM1, CARD6, CARMIL1, CASP4, CBY2, CCAR2, CCBE1, CCDC112, CCDC141, CCDC148, CCDC170, CCDC78, CCL11, CCR6, CD300A, CD82, CDC23, CDC50B, CDC73, CDCA7L, CDH2, CEBPD, CENPI, CEP162, CEP164, CFAP20DC, CFAP58, CH25H, CHD8, CHRAC1, CHRNA2, CHRNA9, CHST3, CHSY3, CIMIP1, CITED2, CITED4, CLCA2, CLEC10A, CLEC11A, CLEC3B, CLIP4, CLMB, CLMN, CLNK, CLVS1, CNOT6L, CNPY1, CNRIP1, CNTN3, COG6, COL5A3, COMMD10, CPNE4, CR2, CROCC, CSGALNACT2, CSMD3, CTDSPL, CUL1, CUL3, CWF19L2, CYB561D1, D2HGDH, DACH1, DACT2, DCAF4L2, DCBLD1, DCBLD2, DCC, DCDC1, DCHS1, DCN, DCP1B, DCPH1, DCPS, DCUN1D5, DDAH1, DDO, DDX20, DEUP1, DGKI, DHCR24, DIRAS3, DKK3, DMAC1, DNAAF4, DNAJB1, DNAJC5B, DNMT3L, DOCK10, DPH6, DPP10, DPYSL2, DYNC1I1, DYNC2H1, DYNLT1, DYSF, E2F8, EDA2R, EHMT1, ELAVL1, EMG1, EMILIN3, EMX2, ENTPD4, EPCIP, EPHX2, ERCC6, ERCC6L2, ETS1, EVA1A, EXT1, EYS, FAM107A, FAM110B, FAM135B, FAM181A, FAM3D, FAM43B, FANK1, FAXC, FBLN1, FBXO21, FBXO33, FBXO7, FCAR, FGB, FGD5, FGF14, FGF9, FIBCD1, FKBP1A, FLT4, FNDC1, FNDC9, FOXK1, FPGS, FSHB, FSHR, FTHL17, FXYD5, GABPA, GABRG2, GABRG3, GABRR1, GADD45A, GALNT9, GATB, GBE1, GCA, GDF2, GDF7, GJD2, GLP2R, GLRX3, GMPR, GNA12, GNAL, GPR12, GPR176, GPR68, GPR78, GPR87, GPSM2, GPSM3, GRAMD2B, GRIP1, GSX1, GYPA, HADHB, HAGHL, HDC, HEG1, HELB, HGFAC, HIVEP2, HMGCLL1, HOATZ, HOXA2, HOXA9, HPGD, HS3ST3A1, HS3ST3B1, HS3ST4, HSD17B7, HSPA12A, HSPA8, HTR3A, ICE1, ICOS, IER5, IFIT1B, IFNGR1, IFRD2, IFT54, IFT74, IGFBP5, IGL, IL12B, IL15, IL6ST, IL9, INIP, INSYN2A, IRX1, IRX6, ISOC1, ITGA9, ITGB6, ITGB8, IZUMO4, JAG1, JMJD7-PLA2G4B, KANK4, KATNIP, KBTBD8, KCNA4, KCNIP1, KCNJ6, KCNK1, KCTD15, KGD4, KIAA0232, KIAA1755, KIF12, KIF26B, KLF4, KLHL24, KLHL41, KRABD3, KRT13, KRT83, KRTAP5-9, KYNU, L3MBTL4, LAD1, LAMP5, LAPTM5, LBH, LCTL, LHFPL5, LHFPL6, LHX2, LHX9, LIG3, LIN7A, LINGO2, LIPC, LMO4, LMOD3, LNX1, LONRF1, LOXL2, LPAR3, LPCAT1, LPIN2, LRATD2, LRIG1, LRMDA, LRRC30, LRRN2, LRRTM4, LSAMP, LY96, LYPD3, LYPLAL1, LYRM2, MAF, MAGEF1, MAGI1, MAGI2, MANEA, MAP3K4, MAP3K7, MAP7, MASP2, MBD3L1, MCM9, MDGA1, MDM4, MED30, MEF2C, MEX3B, MFAP2, MFSD12, MINDY3, MMD, MMP12, MMP13, MPHOSPH6, MPPE1, MSH3, MSTN, MTBP, MTDH, MTHFD2, MTX3, MUC16, MUC21, MVB12B, MYBPC1, MYBPHL, MYCT1, MYF5, MYO1A, MYOM2, MYT1L, NALF2, NARF, NAT2, NBEA, NCAM2, NDUFA9, NDUFB9, NDUFC2, NID2, NKAIN2, NKX2-3, NKX2-5, NKX2-6, NLRP11, NMNAT3, NMUR2, NOL4L, NOS2, NPFFR1, NPSR1, NR2F2, NR5A1, NRG3, NSG2, NUBPL, NUDT12, OFD1, OLFM3, OLIG3, OPN4, OR2L8, OR2T8, OR5AL1, OR5AP2, OR7G3, OR8J1, OR8U1, OR8U3, OSBPL3, OTOR, OTOS, OTUD6B, OXSM, PACRGL, PADI4, PAGR1, PARN, PAX2, PAX7, PCDH15, PCDH17, PCED1B, PCK1, PCLO, PCSK6, PDCD6IP, PDGFRA, PDGFRL, PDLIM3, PDLIM4, PEX2, PGAP1, PHF14, PHF6, PID1, PIP4K2A, PITRM1, PKD2, PKP1, PLCB1, PLD5, PLGRKT, PLPPR4, PLXNA2, POSTN, POU3F1, PPARGC1A, PPIL2, PPM1K, PPP1R17, PPP1R37, PRDM8, PREP, PROKR1, PRPS1L1, PSD3, PSMA5, PSMC6, PSMD6, PTK2B, PTPRU, PTTG1, QKI, QPCT, RAB17, RAB3C, RAD18, RAD23B, RAD51B, RASSF10, RBM19, RBM45, RCAN1, RCAN2, RCAN3, RCBTB2, RDX, RERGL, RESF1, RET, RFLNA, RFPL1, RHBDF2, RHOBTB1, RIMBP2, RNF141, RNF148, ROPN1, RP9, RPS19BP1, RPS7, RRAGD, RRP1B, RSU1, RTCB, RTP4, RTTN, RUNX3, SACK1B, SAMD5, SASH3, SCN1A, SDC2, SDK2, SEL1L2, SERPINA2, SERPINA6, SERPINA9, SESTD1, SH3BP4, SH3GL2, SIPA1L1, SLC12A2, SLC15A3, SLC16A12, SLC24A3, SLC26A5, SLC35D3, SLC35H1, SLC37A1, SLC39A12, SLC43A1, SLC44A3, SLC48A1, SLC4A4, SLC9A4, SLCO6A1, SLF1, SLITRK3, SMAD7, SMARCA2, SMIM21, SMOC2, SMS, SMYD3, SNTB1, SNX19, SNX29, SORBS2, SORCS1, SORCS3, SORT1, SOS1, SOX11, SOX14, SP4, SPAG17, SPAM1, SPARC, SPATA16, SPATS1, SPC25, SPOCK1, SPRED2, SQOR, SRBD1, SRPK1, ST6GALNAC2, STK25, STK31, STPG2, STRBP, SUDS3, SUGCT, SVEP1, SVOPL, SYN1, SYNE3, SYPL2, SYT4, TAAR6, TAC1, TAF4B, TAS1R1, TAS2R1, TBC1D10A, TBC1D2, TBC1D9, TCERG1L, TCP11L2, TDRD5, TERF2, TEX47, TGFBR2, TGIF1, TGM4, TGM6, THSD7A, TLE1, TLE5, TLL2, TLR10, TM4SF4, TM9SF3, TMCO5A, TMED3, TMEM126B, TMEM131, TMEM207, TMEM209, TMEM51, TMPRSS2, TMX3, TNFRSF21, TNFSF13B, TNNT2, TPD52L3, TRHDE, TRIB2, TRIM37, TRIM6, TRIM68, TRMT9B, TRPC3, TSHZ2, TTC27, TTC39A, TTC6, TTLL12, UGCG, USP10, UTP15, VDAC1, VIP, VPS13A, WDR75, XKR5, XKR9, XRCC4, YTHDC2, ZCCHC14, ZDHHC3, ZFP42, ZFP64, ZNF112, ZNF215, ZNF219, ZNF273, ZNF277, ZNF608, ZNF675, ZNF717, ZNF74, ZNF804A, ZNHIT6, ZRANB1, ZSCAN10, ZSWIM6, ZYX
Column: NIHMS372817-supplement-5.xlsx-Table_S4-Unnamed_22
Caption: QC-related bias. All flagged SNPs with p<1×10−3 in any analysis are annotated in Tables S2-**S4**

Genes (662): ABCC6, ABCD3, ACOX3, ACSS3, ADAD1, ADAM28, ADAMTS19, ADAMTS20, ADAMTS9, ADAMTSL1, ADGRL4, ADNP, ADRA1A, ADRA1B, AIF1L, AIPL1, AJAP1, AK1, AKR1C3, AKR1C4, AKR1C8, ALCAM, ALDH7A1, ALPK2, AMIGO1, ANAPC10, ANKRD55, ANKRD60, ANP32A, AP5Z1, APOB, APOH, ARC, ARFGEF2, ARHGAP15, ARHGAP28, ARHGEF26, ARL14EP, ARMC3, ASB2, ASB3, ASGR1, ATF7IP, ATF7IP2, ATOH1, ATOX1, ATP13A2, ATP6V0A4, ATPSCKMT, ATXN7L2, AVEN, BANK1, BCAT1, BCHE, BCL11A, BCL2L14, BFSP2, BLTP1, BMP10, BMP5, BOK, BPIFA2, BPNT2, BRD3OS, BTBD10, BTG1, BUB1B, BUD13, C10orf90, C16orf82, C1S, C3orf18, C8orf48, CA6, CACNA1B, CASP5, CBLB, CBLL2, CBLN1, CBLN2, CCDC125, CCDC190, CCL25, CCL26, CCL8, CCN1, CD274, CD2AP, CD300LB, CD6, CDA, CDC42EP3, CDCA7L, CDH13, CDIPT, CDK5RAP2, CDKL4, CEBPD, CENPC, CEP15, CEP162, CEP83, CFAP20DC, CFAP53, CHAT, CHD6, CHODL, CHPT1, CHURC1, CIAO3, CLCA4, CLDN22, CLEC3B, CLIC6, CLSTN2, CNN3, CNTN2, COG6, COL11A1, COL18A1, COL1A2, COL6A5, COLGALT2, COMMD9, COQ3, COX4I1, CPA2, CR1L, CRB2, CREBZF, CRH, CRIP2, CRISPLD2, CSGALNACT2, CSMD1, CTAGE1, CYB561D1, CYB5B, CYCS, CYGB, CYLC2, CYP26B1, CYP39A1, CYP4B1, CYSLTR2, CYYR1, DCDC1, DCP1B, DCUN1D5, DDX11, DEFB1, DENND3, DERL1, DHRS4, DIAPH3, DLGAP1, DNMBP, DOCK1, DOK6, DOK7, DOT1L, DPF3, DPM1, DPP6, DPY19L1, DRP2, EFHD2, EFNA5, EGR3, EHD4, EIF2AK4, EIF2B5, ELAVL4, ELK1, ELMO2, ENC1, ENKUR, ENPP7, ENSA, ENTPD4, EOGT, EPAS1, EPHX1, EPHX2, EPS15, ESR1, EXOSC7, EYA1, EZH2, FAM114A2, FAM187B, FAM76B, FAM81B, FARSB, FAXC, FBN2, FBXO7, FBXW7, FDX1, FER, FGD4, FGF20, FGF5, FGL1, FIGN, FOXC1, FOXO1, FRK, FSHB, FTCD, FUT9, FXYD2, FXYD4, G6PC2, GABRA4, GABRB2, GABRP, GALNT15, GALNT18, GALNT8, GARIN6, GAS1, GAS7, GC, GCFC2, GDF10, GFRA2, GFRA3, GGTA1, GHITM, GJB5, GLI2, GLRA3, GNA15, GNAQ, GNPNAT1, GPC1, GPR31, GPR65, GRAMD2B, GRIA1, GRM8, GRPEL2, GSDME, GYPC, H2AC1, HACD2, HAPLN1, HCRTR2, HDAC9, HERC2, HERC5, HIPK4, HIVEP2, HMG20B, HNRNPA0, HOXA11, HOXA3, HPRT1, HS3ST1, HSBP1, HTR7, IFIT2, IFIT5, IFNAR2, IFRD1, IL15, IL2, IL22RA2, IMMP1L, INHBA, INPP4B, INTS13, IPO5, IRAK1BP1, IRS2, IRX6, JPH1, JPH3, KATNAL1, KBTBD8, KCNH1, KCNJ1, KCNJ6, KCNK9, KCNN2, KCTD1, KCTD21, KIAA0232, KIT, KLF6, KLHL14, KLHL22, KLHL25, KLHL3, KLHL36, KRT19, KRT85, KRTAP5-10, KSR2, L3MBTL4, LACRT, LAD1, LAMP5, LBP, LCLAT1, LIG4, LMO4, LOXHD1, LPCAT3, LRATD1, LRGUK, LRIG1, LRRC52, LRRTM1, LRRTM3, LRRTM4, LSMEM1, LTBP1, LUZP2, LYRM2, LYVE1, LYZL1, MAF, MAN1A1, MAN2A1, MANBA, MAP3K7, MAP6D1, MAPK1, MAPK10, MATN1, MBL2, MCF2L, MCFD2, MCM4, MCOLN2, METTL21C, METTL4, MGMT, MGST3, MICAL2, MKKS, MMP13, MMP2, MMP7, MN1, MOCS3, MORN2, MPPE1, MPPED1, MPPED2, MREG, MRGPRG, MRPL1, MRPL17, MRPS25, MS4A10, MSLN, MSRA, MUSK, MXRA7, MZT1, NANP, NAT1, NAV3, NBEAL2, NCAM1, NCMAP, NDUFA12, NDUFB7, NEFM, NEK6, NEMP1, NEU4, NFASC, NFATC2, NFIA, NFKB1, NIPAL4, NKPD1, NLRP14, NLRP4, NLRP7, NNMT, NPAS3, NPHP4, NPS, NPY, NRG3, NRK, NSFL1C, NSUN6, NUF2, NWD2, NYAP2, ODF2L, OLIG2, OLIG3, OPA1, OPCML, OR1F1, OR2AJ1, OR2AK2, OR51D1, OR5AL1, OR5AR1, OR8K1, OR8K3, OR8U1, ORC5, ORM1, OSBPL3, OSTN, OXTR, P2RY13, PADI6, PALMD, PAM, PARVB, PCBD1, PCDH20, PCDH7, PCLO, PDE2A, PDE4D, PDGFD, PDX1, PDXK, PDZD2, PDZD8, PEX2, PEX7, PFDN4, PFKL, PFKP, PHAX, PHLDA3, PHLDB3, PIK3AP1, PIK3CG, PIP, PKIA, PKN2, PLA2G10, PLCH1, PLCZ1, PMP22, PPIG, PPM1K, PPP1R3A, PPP4R3A, PRDM1, PRDM5, PRDM9, PRKRA, PRMT6, PRR11, PRSS23, PSMA5, PTER, PTPRD, PYGO1, RAB11FIP2, RAB4A, RAD51D, RALBP1, RASGEF1A, RASGRP3, RBM26, RBM33, RBM44, RBM47, RERGL, RET, RICTOR, RIPOR3, RIPPLY2, RIT2, RLN1, RND3, RNF150, RNF152, RNF217, RNLS, RPL10L, RPL30, RPL38, RPL39L, RSL24D1, RSPH14, RTL10, RTRAF, RXFP3, S100A11, SAMD12, SAR1B, SASH1, SAXO2, SCARB1, SCGN, SCN7A, SCN9A, SCOC, SDC3, SELENOI, SEMA6A, SEMA6D, SERPINA11, SERPINA12, SERPINA2, SERTM1, SESTD1, SETDB1, SFMBT2, SH3TC2, SHISA2, SIK2, SIX2, SKP1, SLC12A2, SLC22A16, SLC25A13, SLC25A18, SLC25A28, SLC26A8, SLC2A7, SLC35F2, SLC40A1, SLC41A2, SLC44A1, SLC46A2, SLC67A2, SLC6A15, SLC9A8, SLCO1C1, SLF2, SLITRK1, SLITRK6, SMAD6, SNRPB, SNX9, SOCS1, SOCS3, SOCS6, SOHLH2, SOX11, SOX5, SPDL1, SPMIP3, SPOCK2, SPP1, SPRY2, SPTSSA, SRM, SRRM4, SRSF7, SSPN, SSR3, SST, SSTR1, ST3GAL4, ST6GALNAC1, STAB2, STC1, STC2, STX2, SUCLG2, SUPT3H, SYNDIG1, SYNE3, SYPL2, TAAR5, TAFA4, TAFA5, TAMM41, TAS1R2, TAS2R16, TBC1D14, TBC1D32, TBX5, TCAIM, TCERG1L, TENM2, TEX29, THBS4, THSD7A, TIMM10, TIMP3, TLR1, TLR3, TM2D3, TMEM100, TMEM106B, TMEM131, TMEM158, TMEM186, TMEM26, TMEM41B, TMEM61, TNFRSF1B, TNNT2, TOM1L1, TOR1AIP2, TOX4, TRDMT1, TRIM42, TRIML2, TRMT9B, TRPS1, TSBP1, TSLP, TSPAN18, TSPAN5, TSPYL5, TTC6, TTLL7, TUBGCP2, TWIST2, TXNDC5, UBE2H, UBE2J1, UBXN2B, UCN3, UMPS, USF2, USP1, USP48, UXS1, VAV3, VILL, VPS13C, VPS8, VWA3B, WAPL, WDR47, WDR72, WSCD1, XKR4, XPO6, YPEL5, ZBP1, ZBTB43, ZBTB48, ZC3H11D, ZC3H13, ZDHHC3, ZDHHC9, ZFAND3, ZNF117, ZNF148, ZNF205, ZNF217, ZNF285, ZNF423, ZNF511, ZNF516, ZNF648, ZNF80, ZNF816, ZNRF4, ZSCAN1
Column: NIHMS372817-supplement-5.xlsx-Table_S4-Unnamed_23
Caption: QC-related bias. All flagged SNPs with p<1×10−3 in any analysis are annotated in Tables S2-**S4**

Paper: PMC3605224
